Paper: PMC4077225
Gene lists read by software from the paper's tables and supplementary files (Rummagene). Names were converted to human gene symbols, whatever the organism studied; row order is not kept.

Column: 1475-2875-13-236.nxml--Gene
Caption: Three polymorphisms were removed from the analysis because they were monomorphic (7:08030**2**)  Genotype associations between selected SNP and syndromes of malariaAnemiaGBP7CFTRNOS2GNASG6PD(F)G6PD(M)CMCD40LG(M)HyperparasitaemiaABODERL3HyperpyrexiaCD36RTN3ADCY9EMR1CD40LG(F)SMAUM
Genes (22): ABO, ACKR1, ADCY9, ADGRE1, ADORA2B, C6, CD36, CD40LG, CFTR, CR1, DERL3, G6PD, GBP7, GNAS, HBB, ICAM1, NOD1, NOS2, RTN3, SLC44A4, SPTB, TRIM5

Column: 1475-2875-13-236.nxml--Phenotype
Genes (13): ABO, ADCY9, ADGRE1, CD36, CD40LG, CFTR, DERL3, G6PD, GBP7, GNAS, NOS2, RTN3, SMN1
